Paper: PMC12643551
Source: Rummagene, which extracts columns of genes from supplementary tables. Genes are given as human symbols even where the study used another organism, and not in the table's order.

Column: skaf395.nxml-Table_3-Gene1
Genes (5): CAT GAPDH GPX1 NQO1 SOD1
